Paper: PMC7115098
Gene lists read by software from the paper's tables and supplementary files (Rummagene). Names were converted to human gene symbols, whatever the organism studied; row order is not kept.

Column: main.nxml--ID
Caption: processes, whereas genes in 5 others (C5, C13, C15, C17, C19) were metabolism related (**Table 1**)  Clusters Identified in 32xTopNetC1C2C3C4C5C6C7C8C9C10C11C12C13C14C15C16C17C18C19C20C21C22C23C24C25C26
Genes (14): BBS9, C12orf57, C2, C3, C4A, C5, C6, C7, C9, NUCLEOLIN, PLAC8, POLR3H, SUPT20H, TBL1XR1
